Paper: PMC6862022
Gene lists read by software from the paper's tables and supplementary files (Rummagene). Names were converted to human gene symbols, whatever the organism studied; row order is not kept.

Column: ijms-20-05303.nxml--Protein_Name
Caption: Extrusion protein 1 (MATE1), Peptide Transporter (PEPT) 1-2 and Organic Cation Transporter-Like 2 (ORCTL2) (**Table 1**)  Overview of the transporters as investigated by proteomic analysis in this workMDR1 (P-gp)MRP1MRP2MRP3MRP4BCRPNa+/K+ ATPase 1PEPT1PEPT2OCT2OCT3OAT1OAT2OAT3ORCTL2MATE1
Genes (9): ABCC3 ABCC4 ABCG2 SLC15A1 SLC15A2 SLC22A7 SLC22A8 SLC47A1 SLC67A1
